Paper: PMC13655052
Gene lists read by software from the paper's tables and supplementary files (Rummagene). Names were converted to human gene symbols, whatever the organism studied; row order is not kept.

Column: 41467_2026_78507_MOESM1_ESM.pdf-22-Gene
Genes (17): ABCG2, BLOC1S2, CHP1, DLL4, DORIP1, HMGA2, INO80, ITPKA, LEMD3, MSRB3, NDUFAF1, OIP5, PKD2L1, RFT1, RPAP1, SCD, WIF1

Column: 41467_2026_78507_MOESM1_ESM.pdf-23-ALOX5
Genes (11): ADAMTS19, AGTPBP1, CHSY3, FST, GOLM1, ISCA1, LOX, NAA35, NTRK2, SRFBP1, TUT7

Column: 41467_2026_78507_MOESM1_ESM.pdf-24-Unnamed_0
Genes (6): ABCC8, AHR, CACNB2, CHP1, IGFBP2, MKX
